Paper: PMC11681214
Gene lists read by software from the paper's tables and supplementary files (Rummagene). Names were converted to human gene symbols, whatever the organism studied; row order is not kept.

Column: BIOF-51-0-s001.docx-1-Gene
Genes (9): NAPEPLD, TRPV1, GAPDH, ACTB, FAAH, MGLL, GPR55, CNR2, CNR1
